Paper: PMC10943571
Gene lists read by software from the paper's tables and supplementary files (Rummagene). Names were converted to human gene symbols, whatever the organism studied; row order is not kept.

Column: fcae071_supplementary_data.pdf-3-Abbreviation
Genes (42): A1BG, ABL2, AGT, ALOX5, APOB, ARTN, BAG4, BECN1, BPI, C1S, CCL2, CD300C, CHST14, CNTN5, CXCL17, CXCL8, DAG1, DCN, DCP1B, DEFA3, DNAJC11, DTNA, DUSP10, EBI3, EFNB3, ELANE, EREG, EXOC7, FCN1, FGF20, FGF9, FLT1, FURIN, GPX2, GZMB, GZMK, HCK, ICOSLG, IL12A, IL1R2, IL20RA, IL33R

Column: fcae071_supplementary_data.pdf-4-IL20RB
Genes (39): IL7R, IMPA1, IRF4, KIR2DL3, KLF4, LAMP1, LAT, LMNB1, MAPK9, MBD4, MTFR1, MTX2, NFKBIE, NR3C1, NRXN1, NTN1, NTRK1, PDE7A, PILRA, PLA2G1B, PLEKHB1, POLH, PRC1, PRSS57, PRTN3, PSMD7, PTK6, PTPN4, PTPRJ, PTS, RGS5, ROBO3, RSPO1, RSPO4, SAMM50, SCLY, SCUBE1, SELPLG, SLAMF6

Column: fcae071_supplementary_data.pdf-5-SLC3A2
Genes (12): SLITRK2, SPDL1, STATH, SUN3, TBK1, TNFRSF9, TNS2, TRIO, UNC5A, UNG, VAMP3, ZBTB33

Column: fcae071_supplementary_data.pdf-6-Unnamed_0
Genes (11): ALPI, AMY1B, AMY2B, APOB, APOC3, CPB2, OPCML, PCSK2, PPY, PRSS3, REG3G

Column: fcae071_supplementary_data.pdf-9-Abbreviation
Genes (23): CABP2, CCL2, CXCL17, CXCL8, DEFA3, DPEP2, EBI3, FGF9, HCK, IL12A, NTN1, OLIG1, OPCML, PLEKHB1, PRSS57, PSMD7, PTER, PTS, RSPO1, RSPO4, SLITRK2, XAGE2, ZNF263
